Paper: PMC4588398
Source: Rummagene, which extracts columns of genes from supplementary tables. Genes are given as human symbols even where the study used another organism, and not in the table's order.

Column: main.nxml--Gene
Caption: Sanger-confirmed variants were significantly associated with SUDEP when compared to the 1479 disease controls (**Table 3**)  Gene-based association analysis resultsSUDEP cases(n = 18)SCN1ALGI1PIK3C2ASMC4COL6A3TIE1
Genes (6): COL6A3 LGI1 PIK3C2A SCN1A SMC4 TIE1

Column: mmc1.docx-6-
Caption: Supplementary Material
Genes (372): ABHD8 ACOXL ACTA2 ACTR10 ADAMTS12 ADGRA3 ADGRB3 AFDN AKT1 ALOX12B ANKRD50 ANO7 ARHGAP30 ARHGEF1 ART3 ASB6 ASXL1 ATF7IP ATM ATP9A ATXN2 ATXN7 BEAN1 BECN1 BLOC1S5 BOLL BRCA2 BUB1B CACNA1B CACNB2 CAD CAPN11 CCDC141 CCDC33 CCDC60 CCDC9 CCKAR CCNB2 CCNL2 CD207 CD96 CDH1 CDH7 CDK15 CENPP CEP128 CEP20 CEP76 CEP97 CFAP43 CHI3L2 CHMP2A CHODL CLUH CNBD2 CNTN2 CNTNAP5 COG2 COL11A2 COL6A2 COL6A3 COL6A6 CORO1C CPE CPT1A CRISP3 CSRNP3 CTH CTNS CTRL CWF19L1 CWH43 CYP2R1 CYYR1 DACH2 DENND6A DGKB DHX32 DLC1 DLD DLK2 DMXL2 DNAH17 DNAH3 DNAH8 DNAJA3 DSCAML1 DYRK4 EBF2 EBNA1BP2 EMILIN1 EML5 ENOX1 EPHB2 ERAP1 ERCC1 ERCC3 ERICH2 ETFA FAM168A FAM171A1 FBRSL1 FCN1 FER1L6 FERMT1 FLT3LG FN3KRP FNIP1 FRMPD3 FRYL GABRG2 GAREM1 GAS2L3 GBA2 GLB1L2 GLI2 GLTPD2 GNPDA1 GOLGA4 GPALPP1 GPATCH3 GPR37 GRHL3 GUCY1A2 H2BC3 HHAT HK2 HSPB7 IL16 IL1RN ILF3 IMPG2 INCA1 IPO5 IPO9 ITGA4 ITGAE ITPR1 JUN KCNB2 KCNH1 KCNQ5 KIAA1549 KIF5C KLHDC7A KLK7 LAMA2 LAMA5 LAMC1 LCMT2 LDHAL6A LGALS13 LGI1 LOXHD1 LRP1B LRRC17 LRSAM1 MAB21L1 MAGEC2 MAGI2 MAP10 MARCHF8 MARK2 MASP2 MAST2 MATN2 MDGA1 MED12L MEX3A MFAP1 MFN1 MICAL3 MKI67 MKNK1 MON1A MPP3 MPP7 MRPL50 MRPS28 MRPS6 MSL2 MTAP MTBP MTMR3 MTRF1 MYG1 MYO10 MYO7A N4BP3 NARF NBAS NBEA NCAPD3 NCF2 NCKAP5 NCOA2 NCOR2 NDE1 NDST4 NEMF NFAT5 NFATC3 NHERF4 NLK NOC3L NR1H3 NR1H4 NSD3 NSMAF NUB1 NUDT9 NUMA1 NUP205 NUP88 NUP98 NYNRIN OLFML2B OLFML3 OR2AP1 OR3A1 OR4B1 OR5M10 OR6C76 OSBPL6 OTOA OTOG PAPPA PARD3 PCDH15 PCNX4 PHF2 PHGDH PHKA2 PHLDB2 PI4KA PID1 PIGN PIGR PIK3C2A PIKFYVE PITPNM1 PITX2 PKD1L1 PKHD1L1 PKLR PLCG2 PLPP6 PM20D2 PNMA8A POLG POLI POLR3B POMGNT2 PPL PPP1R12A PPP3R1 PRAF2 PRCP PRDM16 PRKCH PRKD3 PRPF39 PRPH2 PRSS21 PSD4 PSENEN PSMD13 PSTK PTGES2 PTPN5 PTPRD PTPRT PZP R3HCC1L RAB35 RABGAP1L RARG RBCK1 RBM12 RBM23 RBM28 RFX2 RNH1 RO60 RPL13A RPL32 SALL4 SCML4 SCN11A SCN1A SEC24C SFTPB SIL1 SIPA1L2 SLC17A5 SLC24A4 SLC25A3 SLC25A32 SLC30A6 SLC7A1 SLC9A3 SLITRK2 SMC4 SOX6 SPNS1 SPTLC3 ST6GAL1 STRA6 STRIP2 STRN SUCO SYAP1 SYNE1 SYNGAP1 SYNPO2L TAC1 TACC1 TACR1 TANGO2 TBC1D15 TBCEL TCAF1 TCF7L2 TDRD9 TECPR2 TENM3 TERT TFDP2 THADA THAP1 THBS4 TIE1 TIMM9 TLE2 TMED5 TMED8 TMEM95 TNRC6C TOP3A TPBG TRAPPC9 TRIM56 TRPM7 TSHZ3 TTC17 TTC3 TTC7A TTLL6 TTN TXNDC16 UNC13A USF3 USP24 USP25 VPS13D VPS41 VSIG8 WDR12 WNT2B XPNPEP1 ZC3H7A ZCCHC9 ZDHHC5 ZNF223 ZNF264 ZNF335 ZNF365 ZNF451 ZNF470 ZNF48 ZNF513 ZNF831
